Paper: PMC13213981
Source: Rummagene, which extracts columns of genes from supplementary tables. Genes are given as human symbols even where the study used another organism, and not in the table's order.

Column: pnas.2512042123.sapp.pdf-0-Unnamed_0
Genes (8): CXCL2 IL2 CCL4 CCL2 IL6 IL4 IL17A CCL3
